Paper: PMC11279387
Gene lists read by software from the paper's tables and supplementary files (Rummagene). Names were converted to human gene symbols, whatever the organism studied; row order is not kept.

Column: pharmaceutics-16-00858.nxml-Table_1-Unnamed_3
Genes (10): C12orf57, C2, C3, C4A, C5, C6, C7, C9, PLAC8, SUPT20H

Column: pharmaceutics-16-00858.nxml-Table_1-Unnamed_7
Genes (8): C2, C3, C4A, C5, C6, C7, PLAC8, SUPT20H
